Paper: PMC7868554
Gene lists read by software from the paper's tables and supplementary files (Rummagene). Names were converted to human gene symbols, whatever the organism studied; row order is not kept.

Column: Table_7.XLSX-all_significant_mediations-cis_ensembl_id; Table_7.XLSX-all_significant_mediations-cis_gene_name
Caption: regions and represent 21 unique mediating cis-eQTL genes and 79 unique mediated trans-eQTL genes (**Supplementary Table 7**)  All the significant trans-mediated genes from our cis prioritization. Each row contains a cis–trans gene pair described with both the ensembl id and hgnc gene name (cis_ensembl_id), (cis_gene_name), (trans_ensembl_id), and (trans_gene_name). Mediation effect and significance are shown using the Z score of the unmediated vs. the mediated estimate (using the original unmediated standard error) (z_score_difference) and the mediation p-value of the test defined by Friedman and Schatzkin (mediation_p)  Click here for additional data file
Genes (17): BACH2, CCR3, CXCR6, DOCK8, HECTD4, IL21R, IRF1, NCF2, PDXK, PIAS1, PTPN11, REL, SDSL, SH2B3, TCTN1, TNFRSF14, TRAFD1

Column: Table_7.XLSX-all_significant_mediations-trans_ensembl_id; Table_7.XLSX-all_significant_mediations-trans_gene_name
Genes (69): ALOX15B, ANKRD22, ANTXR2, APOL1, APOL3, APOL4, APOL6, ATP2B1, ATXN2L, BATF2, CD274, CD28, CDC42SE2, CHMP7, CLN6, CXCL10, DENND1A, DOCK4, ETV7, FBXO6, FCER2, FCGR1A, FLT3LG, FUZ, GADD45B, GBP1, GBP2, GBP4, GBP5, GBP6, GGT5, GLTP, ICAM1, IRF4, KLF6, LGALS3BP, LMNA, LTK, MINDY1, MYADM, PARP9, PBXIP1, PDCD1LG2, PSMB10, PSME2, PSTPIP2, PYGB, RAB11FIP1, RFX2, RGS9, RORC, SCAMP5, SCARF1, SERPING1, SLC4A10, SMTNL1, STAT1, STN1, TAGLN2, TAP1, TMEM43, TRIM21, TRMT1L, TRPV4, UBE2L6, WRAP73, WSB2, YWHAH, ZNF487

Column: Table_5.XLSX-Ced_clusters_and_genes-ensembl_id; Table_5.XLSX-Ced_clusters_and_genes-gene_name; Table_4.XLSX-Sheet1-gene_name; Table_4.XLSX-Sheet1-ensembl_id
Caption: co-expression of 31,499 RNA-seq samples across multiple tissues (Deelen et al., 2019) (Figure 2A, **Supplementary Table 5**)  Cluster assignments for the prioritized genes. The 118 prioritized genes were assigned to a cluster based on a guilt-by-association co-regulation approach to find shared biological mechanisms. For each gene that was prioritized (ensembl_id and gene_name), a cluster membership is given (cluster_membership)  Click here for additional data file
Genes (96): AAGAB, AFF3, ARHGAP31, BACH2, BCL2L1, C1QTNF6, CCDC116, CCR1, CCR2, CCR3, CD226, CD274, CD28, COX5A, CSK, CTLA4, CTSH, CXCR6, CYP11A1, DEFB124, DOCK8, DOK6, ELMO1, ERRFI1, ETS1, FAM219B, FASLG, FRMD4B, FYCO1, GPR18, GPR183, GPR25, HECTD4, HM13, ICOS, IL12A, IL18R1, IL18RAP, IL2, IL21, IL21R, IL2RA, IL33R, INAVA, IRF1, IRF4, ITGA4, KIF21B, MIER1, MMEL1, MMP9, MPI, NCF2, PARK7, PDCD1LG2, PDXK, PIANP, PIAS1, PLCH2, PLTP, POU2AF1, PPIF, PRXL2B, PTPN11, PTPN2, PUS10, RAC2, RASGRP1, REL, RGS1, RTP3, SCAMP2, SDSL, SESN3, SH2B3, SLC22A4, SLC35D1, SMAD3, SMG7, STAT1, STAT4, TAGAP, TCTN1, THEMIS, TNFRSF14, TNFRSF9, TNFSF11, TRAFD1, TTC34, UBAC2, UBASH3A, UBE2E3, UBE2L3, ULK3, XCR1, ZNG1A

Column: Table_3.XLSX-Sheet1-Unnamed_1; Table_3.XLSX-Sheet1-Unnamed_2
Caption: a drug in development according to DrugBank and Finan et al. (2017) (Figure 1A, **Supplementary Table 3**)  Druggability information for prioritized genes. This table contains all the prioritized cis genes in the CeD regions that are existing drug targets according to two different databases (DrugBank v5.1.4, and Finan et al., 2017). One gene per row is shown. Columns indicate (in order): the human build 37 coordinates of the CeD region in which the gene is located (region); the gene name according to the ENSEMBL GENES 96 database (human build 37) (gene_name); the ENSEMBL gene identifier (ensembl_id); the most likely effect direction (determined as described in Methods) (most_likely_direction); the number of independent eQTL variants found for the gene (n_eqtl_effects); the effect size (MR_ivw_effect) and p-value (MR_ivw_p_value) of the MR-IVW test; the summary of LD overlap (ld_overlap_summary) with either the top eQTL variant (“top_snp”) or an independent eQTL variant (“cojo_snp”) with the r2 linkage disequilibrium between the eQTL SNP and the CeD top variant; the coloc posterior probability of causal variants being shared (coloc_h4); if the gene passes DEPICT's own false discovery thresholds (depict_fdr_pass); the lines of evidence that are significant compared to the lines of evidence that are available for a gene (lines_of_evidence); the druggability tier based on Finan et al. (2017), with lower tiers making it more likely that the gene is druggable (Finan et al., 2017), (druggable_tier), and if the gene is a drug bank drug target (drug_bank_drug_target). Bold fields in any of the columns indicate that the prioritization method is significant according to our thresholds  Click here for additional data file
Genes (51): BCL2L1, C1QTNF6, CCR1, CCR2, CCR3, CD226, CD274, CD28, COX5A, CSK, CTLA4, CTSH, CXCR6, CYP11A1, FASLG, GPR18, GPR183, GPR25, HM13, ICOS, IL12A, IL18R1, IL18RAP, IL2, IL21, IL21R, IL2RA, IL33R, ITGA4, MMEL1, MMP9, MPI, NCF2, PARK7, PDCD1LG2, PDXK, PLTP, PPIF, PTPN11, PTPN2, RAC2, SDSL, SH2B3, SLC22A4, SMAD3, STAT1, TNFRSF14, TNFRSF9, TNFSF11, ULK3, XCR1

Column: Table_9.XLSX-mediation_corrected_for_SH2B3-ensembl_id; Table_9.XLSX-mediation_corrected_for_SH2B3-gene_name
Caption: that of SH2B3, although it was slightly attenuated compared to the original TRAFD1 signal (**Supplementary Table 9**)  Mediation results when correcting TRAFD1 expression for the nearby SH2B3 expression. Columns are: the ENSEMBL id (ensemble_id); the hgnc gene name (gene_name); and the mediation Z score difference (Z_score_difference), p-value (p_value) and Pearson correlation (correlation) between the trans-eQTL top variant and the residual of TRAFD1 expression, after correction for SH2B3 expression  Click here for additional data file
Genes (36): ANKRD22, APOL1, APOL3, APOL4, APOL6, BATF2, CD274, CXCL10, DENND1A, DOCK4, ETV7, FBXO6, FCGR1A, FLT3LG, GADD45B, GBP1, GBP2, GBP4, GBP5, GBP6, ICAM1, LGALS3BP, PARP9, PDCD1LG2, PSMB10, PSME2, PSTPIP2, SCARF1, SERPING1, SMTNL1, STAT1, STN1, TAP1, TRIM21, UBE2L6, WSB2

Column: Table_2.XLSX-Sheet1-Unnamed_1; Table_2.XLSX-Sheet1-Unnamed_2
Caption: (see Methods) (Yang et al., 2012) and shown to be consistent after heterogeneity correction (**Supplementary Table 2**)  Sensitivity analyses for genes selected by the IVW-MR method. In this table, genes with a significant MR-IVW effect are tested for heterogeneity using the Q-test statistic and the MR-weighted median results as sensitivity analysis of all significant MR results. Each row contains the following information: the human build 37 coordinates of the CeD region in which the gene is located (region); the gene name according to the ENSEMBL GENES 96 database (human build 37) (gene_name); the ENSEMBL gene identifier (ensembl_id); the most likely direction of the effect (determined as described in Methods) (most_likely_direction); the number of independent eQTL variants found (n_eqtl_effects); the effect size (MR_ivw_effect) and p-value (MR_ivw_p_value) of the MR-IVW test; the heterogeneity p-value of the MR-IVW test using Cochran's Q statistic (MR_heterogeneity_p_value); the weighted median effect estimate (MR_WM_beta) and its associated p-value (MR_WM_p); the MR effect estimate after removal of potential outliers (MR_Q_beta); its associated p-value (MR_Q_p); the remaining variants after outlier removal (MR_Q_ivs) and the heterogeneity estimate (MR_Q_heterogeneity)  Click here for additional data file
Genes (15): AFF3, C1QTNF6, CSK, CTSH, GPR25, IL18R1, IL18RAP, IL33R, NCF2, PDXK, PIAS1, PPIF, SMG7, UBASH3A, UBE2E3

Column: Table_1.XLSX-Sheet1-Unnamed_1
Caption: et al., 2014, LD overlap, and DEPICT (Pers et al., 2015) (Supplementary Figures 1B,C, **Supplementary Table 1**)  Prioritization of genes likely causal for celiac disease (CeD). This table contains all the genes in the prioritized CeD regions and their evidence for being causal to CeD. One gene per row is shown. Columns (in order): the human build 37 coordinates of the CeD region in which the gene is located (region); the gene name according to the ENSEMBL GENES 96 database (human build 37) (gene_name); the ENSEMBL gene identifier (ensembl_id); the most likely effect direction (determined as described in Methods) (most_likely_direction); number of independent eQTL variants found for the gene (n_eqtl_effects); the effect size (MR_ivw_effect) and p-value (MR_ivw_p_value) of the MR-IVW test; the summary of LD overlap (ld_overlap_summary), with either the top eQTL variant (“top_snp”) or an independent eQTL variant (“cojo_snp”) with the r2 linkage disequilibrium between the eQTL SNP and the CeD top variant; the coloc posterior probability of causal variants being shared (coloc_h4); if the gene passes DEPICTs own false discovery thresholds (depict_fdr_pass); and the lines of evidence that are significant compared to the lines of evidence that are available for a gene (lines_of_evidence). Bold fields in any of the columns indicate that the prioritization method is significant according to our thresholds  Click here for additional data file
Genes (912): AAGAB, ABCG1, ABHD11, ABI2, ACAD10, ACAT2, ACOT8, ACRBP, ACSBG1, ACSL6, ACTN1, ADAD1, ADARB1, ADPRH, AFF3, AFF4, AFG2A, AFG3L2, AGPAT3, AIFM3, AIRE, AK3, AKAP11, AKAP19, AKR1C3, AKR1C4, AKR1C8, ALDH2, ALG9, ALS2CL, AMOTL1, ANAPC7, ANKRD16, ANKRD54, ANKRD6, ANLN, ANO2, ANXA11, ANXA5, AOAH, APOL1, APOL2, ARCN1, ARHGAP20, ARHGAP31, ARHGAP32, ARID3B, ARL6IP5, ARPC3, ARPC5, ASB13, ASCL5, ASXL1, ATF7IP2, ATN1, ATP2A2, ATP5MG, ATXN2, AUNIP, B3GALT2, B3GNT2, B4GALT4, BACH2, BAIAP2L2, BBS12, BBS7, BCL11A, BCL2L1, BCL6, BCL9L, BCO2, BLTP1, BRAP, BRD10, BUD23, C12orf57, C15orf61, C1QTNF6, C1R, C1RL, C1S, C1orf105, C1orf21, C22orf23, C2CD2, C2CD2L, C2orf15, C6orf58, CA6, CACNA1S, CALML6, CAMSAP2, CAMTA1, CARD10, CARF, CASP8AP2, CASTOR2, CAVIN2, CBL, CBS, CCDC102B, CCDC116, CCDC12, CCDC82, CCNA2, CCNI2, CCR1, CCR2, CCR3, CCR4, CCR5, CCR9, CCRL2, CCT4, CD163L1, CD226, CD27, CD274, CD28, CD3D, CD3E, CD3G, CD4, CD40, CD80, CD9, CDC37L1, CDC42EP1, CDC73, CDCA3, CDCP1, CDK11A, CDK11B, CENATAC, CENPL, CEP192, CEP57, CEP76, CERKL, CFAP410, CFAP68, CFAP73, CHD4, CHMP1B, CHST10, CIB2, CIITA, CLASP2, CLDN4, CLEC16A, CLIC4, CLIP2, CLK3, CLSTN3, CLYBL, CMTM6, CMTM7, CMTM8, CNOT10, COLGALT2, COMMD1, COMMD4, COPS7A, COX17, COX4I2, COX5A, COX7A2L, CREG2, CRKL, CRTAP, CSF2RB, CSK, CSPG4, CSRP1, CSTB, CTLA4, CTSA, CTSH, CUX2, CWC15, CXCR5, CXCR6, CYP11A1, CYP1A2, CYP20A1, CYTH4, DARS2, DBNDD2, DCAF5, DDX54, DDX59, DDX6, DEFB124, DEXI, DGKH, DHX9, DIS3L, DIXDC1, DLAT, DNAI4, DNAJA4, DNAJC11, DNAJC15, DNAJC30, DNM3, DNMT3L, DNTTIP1, DOCK8, DOCK9, DOK6, DPAGT1, DRC10, DRC12, DSCAML1, DTX1, DUSP15, DUSP22, DYNC1LI1, DYNC2LI1, DYNLT1, DYNLT5, ECHDC1, EDC3, EIF3CL, EIF3D, EIF3L, EIF4H, EIF5AL1, EIF5B, ELFN2, ELMO1, ELMO2, ELP6, EMG1, EML4, ENDOD1, ENO1, ENO2, EOGT, EPDR1, EPSTI1, ERH, ERMP1, ERP29, ERRFI1, ERVH48-1, ETS1, EXD2, EXOC2, EXOSC9, EYA2, EZR, FAAP20, FAM117B, FAM161A, FAM216A, FAM219B, FAM76B, FARP1, FASLG, FBH1, FBXL2, FDX1, FDXACB1, FGF2, FLI1, FNDC10, FNIP1, FOXQ1, FOXRED2, FOXS1, FRMD4B, FSIP1, FSTL1, FSTL4, FXYD2, FXYD6, FYCO1, GABRD, GABRR2, GADD45A, GAPDH, GATD3, GCAT, GDF9, GDI2, GGA1, GLB1, GLRX2, GLS, GLUL, GNAL, GNB1, GNB3, GPD1L, GPN3, GPR141, GPR162, GPR18, GPR183, GPR25, GSG1L, GSK3B, GSPT1, GTF2I, GTF2IRD1, GTF2IRD2, GTF2IRD2B, GTF3C1, H1-0, H2AX, HAAO, HCK, HEBP2, HECTD4, HIBCH, HIC2, HINFP, HM13, HMBS, HSF2BP, HSPA4, HVCN1, HYKK, HYOU1, ICA1L, ICOS, ICOSLG, ID1, IDH3A, IFFO1, IFNGR1, IFNLR1, IFT27, IFT46, IFT80, IGF2R, IGSF11, IL10RA, IL12A, IL12RB2, IL15RA, IL18, IL18R1, IL18RAP, IL1R1, IL1R2, IL2, IL21, IL21R, IL23R, IL2RA, IL2RB, IL33R, IL4, IL4R, IMP3, IMPA2, INAVA, ING4, INPP1, IPO9, IQCH, IREB2, IRF1, IRF4, ITGA4, ITGB2, ITPRID2, JAK2, JAML, JRKL, KANK1, KATNIP, KCNS1, KCTD17, KDM4D, KDM8, KIF14, KIF21B, KIF3A, KIF3B, KIF9, KLHL18, KLHL20, KMT2A, KPNA4, L1TD1, LAD1, LAG3, LAMA2, LAMC1, LARS2, LAT2, LAYN, LDLRAD4, LDLRAP1, LEAP2, LGALS1, LGALS2, LIMD1, LIMK1, LIPT1, LITAF, LMAN1L, LMOD1, LMOD3, LOC102724197, LONRF2, LOXL1, LPAR5, LPCAT3, LPP, LRPPRC, LRRC2, LRRC23, LRRC3, LRRC58, LTBR, LTF, LYG1, LYRM2, LZTFL1, LZTR1, MACO1, MAFF, MAML2, MAN1C1, MAN2C1, MAP2K1, MAP2K5, MAP3K5, MAP3K7, MAP4K4, MAPK1, MAPKAPK5, MATCAP2, MCAM, MDN1, MEGF11, MEGF6, METTL13, METTL27, MFNG, MFSD6, MIB2, MICALL1, MIER1, MIMS1, MINAR1, MITD1, MITF, MLANA, MLF2, MMEL1, MMP23B, MMP9, MORF4L1, MORN1, MPI, MPPE1, MPST, MPZL2, MPZL3, MRPL18, MRPL51, MTA3, MTFR1L, MTHFS, MTMR2, MYC, MYH9, MYLK2, MYO1B, NAA25, NAB1, NABP1, NADK, NAV1, NBEAL1, NBEAL2, NCAPD2, NCF1, NCF2, NCF4, NCOA5, NDUFV3, NECTIN1, NEIL1, NEMP2, NET1, NEURL2, NFIA, NHERF4, NHSL1, NKAPD1, NLRX1, NME8, NMNAT2, NOL4L, NOP2, NPAS2, NPIPB6, NPL, NR1I2, NSMCE1, NUBP1, NUDT6, NUTM2B, NUTM2E, OAS1, OAS2, OAS3, OLIG3, OSBPL10, OXER1, P2RX6, P3H3, P4HA2, PAFAH2, PANK4, PAPOLG, PAQR7, PARD3B, PARK7, PATJ, PCCA, PCIF1, PDCD1LG2, PDCD6IP, PDCL3, PDE4B, PDE9A, PDRG1, PDXK, PDXP, PER3, PERP, PEX10, PEX13, PEX5, PEX7, PFKFB3, PFKL, PHB2, PHETA1, PHLDA3, PHLDB1, PI3, PI4KA, PIANP, PIAS1, PICK1, PIGC, PIGT, PIWIL4, PKNOX1, PLA2G6, PLAC9, PLAGL2, PLBD2, PLCH2, PLEKHD1, PLEKHG6, PLEKHH2, PLGRKT, PLPP6, PLTP, PM20D2, PML, PNLDC1, PNRC2, POFUT1, POGLUT1, POLR2F, POPDC2, POU2AF1, POU5F1B, PPCDC, PPIF, PPIL2, PPM1F, PPM1L, PPP1CC, PPP2R1B, PPTC7, PRAME, PRDM15, PRDM16, PRDX6, PRELID3A, PRKCQ, PRKCZ, PRMT2IP, PRSS50, PRXL2B, PSMA4, PSMG2, PTMS, PTPN11, PTPN2, PTPN23, PTPN6, PTPN9, PTPRK, PTS, PTTG1IP, PUS10, PVALB, PWP2, RAC2, RAD50, RAD51B, RAD9B, RANBP6, RAPGEF6, RAPH1, RASAL1, RASGRF1, RASGRP1, RBM17, RBP5, RCAN3, RCC1L, RCL1, REL, REM1, RER1, RERE, REV1, RFC2, RFX8, RGL1, RGS1, RGS16, RGS18, RGS2, RHCE, RHD, RIC1, RIMBP3C, RIPK4, RITA1, RLN1, RLN2, RMI2, RNASEL, RNF146, RNF26, RNMT, RO60, RPH3A, RPL31, RPL4, RPL6, RPP25, RPS25, RRAGD, RRP1, RRP1B, RSL1D1, RSPH1, RSPH3, RSRP1, RTP3, RTP4, RTTN, RUNX3, SACM1L, SANBR, SBK1, SCAMP2, SCAMP5, SCAP, SCN2B, SCN4B, SCNN1A, SDC4, SDF2L1, SDHD, SDS, SDSL, SEH1L, SELENON, SEMA7A, SEMG1, SEPTIN8, SERAC1, SERBP1, SERPIND1, SESN3, SETD2, SFMBT2, SFTPD, SGIP1, SH2B3, SH3BP1, SHISA4, SHROOM1, SIK1, SIK2, SIN3A, SKI, SKIC8, SKOR1, SLC10A1, SLC12A5, SLC13A3, SLC16A8, SLC22A4, SLC22A5, SLC2A10, SLC35D1, SLC35D3, SLC35E2B, SLC35H1, SLC37A1, SLC37A4, SLC39A9, SLC45A1, SLC67A2, SLC6A20, SLC7A4, SLC8B1, SLPI, SLX9, SMAD3, SMAD6, SMC4, SMG7, SMIM43, SNAP29, SNAPC5, SNN, SNUPN, SNX21, SNX29, SNX33, SNX9, SOCS1, SOCS6, SOD2, SOX10, SPATA25, SPATA6L, SPIRE1, SPRED1, SPRY1, SPSB2, SRRM1, SRSF10, SRSF12, SRSF5, SRSF8, SSTR3, SSU72, STARD3NL, STAT1, STAT4, STK24, STK4, STMN1, STOML1, STT3B, STX1A, SUCO, SUMO3, SUSD5, SUSD6, SYF2, SYNJ2, SYS1, SYTL3, TAFA1, TAGAP, TAPBPL, TASOR2, TBC1D2B, TBC1D8, TCP1, TCTN1, TEDDM1, TFF3, THADA, THAP7, THBS1, THEMIS, TIMM17A, TIMM8B, TIMMDC1, TIPIN, TM2D1, TM9SF2, TM9SF4, TMED3, TMEM116, TMEM158, TMEM17, TMEM181, TMEM182, TMEM184B, TMEM191C, TMEM25, TMEM254, TMEM39A, TMEM50A, TMEM9, TMF1, TMIE, TMPPE, TMPRSS13, TMPRSS3, TMPRSS6, TNFAIP3, TNFRSF14, TNFRSF17, TNFRSF1A, TNFRSF9, TNFSF11, TNFSF4, TNIP3, TNNC2, TOP3B, TP53RK, TP53TG5, TPCN1, TPI1, TPRG1, TPX2, TRAFD1, TRAPPC10, TRAPPC4, TREH, TRIM59, TRIM73, TRIOBP, TRPC3, TRPM2, TSEN15, TSGA10, TSLIG3B, TSPEAR, TST, TTC34, TTLL9, TUBB6, TULP4, TVP23A, TXN2, TXNDC11, TXNDC9, U2AF1, UBA3, UBAC2, UBASH3A, UBE2C, UBE2E3, UBE2G2, UBE2J1, UBE2L3, UBE4A, UBL7, UBP1, UCHL5, UHRF2, ULK3, UMODL1, UPK2, UQCRQ, USP34, USP5, UTS2, VAMP1, VAMP3, VAMP4, VPREB1, VPS11, VPS29, VPS37D, VWA8, VWF, WDR12, WDR4, WFDC2, WFDC3, WLS, WTAP, XCR1, XKR7, XPO1, XPO6, YDJC, YPEL1, ZBTB21, ZBTB37, ZC3H7A, ZCCHC10, ZCCHC24, ZFP36L1, ZFP36L2, ZFYVE26, ZMIZ1, ZNF280B, ZNF281, ZNF334, ZNF335, ZNF384, ZNF860, ZNG1A, ZSWIM1, ZSWIM3, ZWILCH

Column: Table_1.XLSX-Sheet1-Unnamed_2
Genes (907): AAGAB, ABCG1, ABHD11, ABI2, ACAD10, ACAT2, ACOT8, ACRBP, ACSBG1, ACSL6, ACTN1, ADAD1, ADARB1, ADPRH, AFF3, AFF4, AFG2A, AFG3L2, AGPAT3, AIFM3, AIRE, AK3, AKAP11, AKAP19, AKR1C3, AKR1C4, ALDH2, ALG9, ALS2CL, AMOTL1, ANAPC7, ANKRD16, ANKRD54, ANKRD6, ANLN, ANO2, ANXA11, ANXA5, AOAH, APOL1, APOL2, ARCN1, ARHGAP20, ARHGAP31, ARHGAP32, ARID3B, ARL6IP5, ARPC3, ARPC5, ASB13, ASCL5, ASXL1, ATF7IP2, ATN1, ATP2A2, ATP5MG, ATXN2, AUNIP, B3GALT2, B3GNT2, B4GALT4, BACH2, BAIAP2L2, BBS12, BBS7, BCL11A, BCL2L1, BCL6, BCL9L, BCO2, BLTP1, BRAP, BRD10, BUD23, C12orf57, C15orf61, C1QTNF6, C1R, C1RL, C1S, C1orf105, C1orf21, C22orf23, C2CD2, C2CD2L, C6orf58, CA6, CACNA1S, CALML6, CAMSAP2, CAMTA1, CARD10, CARF, CASP8AP2, CAVIN2, CBL, CBS, CCDC102B, CCDC116, CCDC12, CCDC82, CCNA2, CCNI2, CCR1, CCR2, CCR3, CCR4, CCR5, CCR9, CCRL2, CCT4, CD163L1, CD226, CD27, CD274, CD28, CD3D, CD3E, CD3G, CD4, CD40, CD80, CD9, CDC37L1, CDC42EP1, CDC73, CDCA3, CDCP1, CDK11A, CDK11B, CENATAC, CENPL, CEP192, CEP57, CEP76, CERKL, CFAP410, CFAP68, CFAP73, CHD4, CHMP1B, CHST10, CIB2, CIITA, CLASP2, CLDN4, CLEC16A, CLIC4, CLIP2, CLK3, CLSTN3, CLYBL, CMTM6, CMTM7, CMTM8, CNOT10, COLGALT2, COMMD1, COMMD4, COPS7A, COX17, COX4I2, COX5A, COX7A2L, CREG2, CRKL, CRTAP, CSF2RB, CSK, CSPG4, CSRP1, CSTB, CTLA4, CTSA, CTSH, CUX2, CWC15, CXCR5, CXCR6, CYP11A1, CYP1A2, CYP20A1, CYTH4, DARS2, DBNDD2, DCAF5, DDX54, DDX59, DDX6, DEFB124, DEXI, DGKH, DHX9, DIS3L, DIXDC1, DLAT, DNAI4, DNAJA4, DNAJC11, DNAJC15, DNAJC30, DNM3, DNMT3L, DNTTIP1, DOCK8, DOCK9, DOK6, DPAGT1, DRC10, DRC12, DSCAML1, DTX1, DUSP15, DUSP22, DYNC1LI1, DYNC2LI1, DYNLT1, DYNLT5, ECHDC1, EDC3, EIF3CL, EIF3D, EIF3L, EIF4H, EIF5AL1, EIF5B, ELFN2, ELMO1, ELMO2, ELP6, EMG1, EML4, ENDOD1, ENO1, ENO2, EOGT, EPDR1, EPSTI1, ERH, ERMP1, ERP29, ERRFI1, ERVH48-1, ETS1, EXD2, EXOC2, EXOSC9, EYA2, EZR, FAAP20, FAM117B, FAM161A, FAM216A, FAM219B, FAM76B, FARP1, FASLG, FBH1, FBXL2, FDX1, FDXACB1, FGF2, FLI1, FNDC10, FNIP1, FOXQ1, FOXRED2, FOXS1, FRMD4B, FSIP1, FSTL1, FSTL4, FXYD2, FXYD6, FYCO1, GABRD, GABRR2, GADD45A, GAPDH, GATD3, GCAT, GDF9, GDI2, GGA1, GLB1, GLRX2, GLS, GLUL, GNAL, GNB1, GNB3, GPD1L, GPN3, GPR141, GPR162, GPR18, GPR183, GPR25, GSG1L, GSK3B, GSPT1, GTF2IRD1, GTF2IRD2, GTF2IRD2B, GTF3C1, H1-0, H2AX, HAAO, HCK, HEBP2, HECTD4, HIBCH, HIC2, HINFP, HM13, HMBS, HSF2BP, HSPA4, HVCN1, HYKK, HYOU1, ICA1L, ICOS, ICOSLG, ID1, IDH3A, IFFO1, IFNGR1, IFNLR1, IFT27, IFT46, IFT80, IGF2R, IGSF11, IL10RA, IL12A, IL12RB2, IL15RA, IL18, IL18R1, IL18RAP, IL1R1, IL1R2, IL2, IL21, IL21R, IL23R, IL2RA, IL2RB, IL33R, IL4, IL4R, IMP3, IMPA2, INAVA, ING4, INPP1, IPO9, IQCH, IREB2, IRF1, IRF4, ITGA4, ITGB2, ITPRID2, JAK2, JAML, JRKL, KANK1, KATNIP, KCNS1, KCTD17, KDM4D, KDM8, KIF14, KIF21B, KIF3A, KIF3B, KIF9, KLHL18, KLHL20, KMT2A, KPNA4, L1TD1, LAD1, LAG3, LAMA2, LAMC1, LARS2, LAT2, LAYN, LDLRAD4, LDLRAP1, LEAP2, LGALS1, LGALS2, LIMD1, LIMK1, LIPT1, LITAF, LMAN1L, LMOD1, LMOD3, LOC124906010, LOC400499, LONRF2, LOXL1, LPAR5, LPCAT3, LPP, LRPPRC, LRRC2, LRRC23, LRRC3, LRRC58, LTBR, LTF, LYG1, LYRM2, LZTFL1, LZTR1, MACO1, MAFF, MAML2, MAN1C1, MAN2C1, MAP2K1, MAP2K5, MAP3K5, MAP3K7, MAP4K4, MAPK1, MAPKAPK5, MATCAP2, MCAM, MCTS2, MDN1, MEGF11, MEGF6, METTL13, METTL27, MFNG, MFSD6, MIB2, MICALL1, MIER1, MIMS1, MINAR1, MITD1, MITF, MLANA, MLF2, MMEL1, MMP23B, MMP9, MORF4L1, MORN1, MPI, MPPE1, MPST, MPZL2, MPZL3, MRPL18, MRPL51, MTA3, MTFR1L, MTHFS, MTMR2, MYC, MYH9, MYLK2, MYO1B, NAA25, NAB1, NABP1, NADK, NAV1, NBEAL1, NBEAL2, NCAPD2, NCF1, NCF2, NCF4, NCOA5, NDUFV3, NECTIN1, NEIL1, NEMP2, NET1, NEURL2, NFIA, NHERF4, NHSL1, NKAPD1, NLRX1, NME8, NMNAT2, NOL4L, NOP2, NPAS2, NPIPB2, NPIPB6, NPL, NR1I2, NSMCE1, NUBP1, NUDT6, NUTM2B, NUTM2E, OAS1, OAS2, OAS3, OLIG3, OSBPL10, OXER1, P2RX6, P3H3, P4HA2, PAFAH2, PANK4, PAPOLG, PAQR7, PARD3B, PARK7, PATJ, PCCA, PCIF1, PDCD1LG2, PDCD6IP, PDCL3, PDE4B, PDE9A, PDRG1, PDXK, PDXP, PER3, PERP, PEX10, PEX13, PEX5, PEX7, PFKFB3, PFKL, PHB2, PHETA1, PHLDA3, PHLDB1, PI3, PI4KA, PIANP, PIAS1, PICK1, PIGC, PIGT, PIWIL4, PKNOX1, PLA2G6, PLAC9, PLAGL2, PLBD2, PLCH2, PLEKHD1, PLEKHG6, PLEKHH2, PLGRKT, PLPP6, PLTP, PM20D2, PML, PNLDC1, PNRC2, POFUT1, POGLUT1, POLR2F, POPDC2, POU2AF1, POU5F1B, PPCDC, PPIF, PPIL2, PPM1F, PPM1L, PPP1CC, PPP2R1B, PPTC7, PRAME, PRDM15, PRDM16, PRDX6, PRELID3A, PRKCQ, PRKCZ, PRMT2IP, PRXL2B, PSMA4, PSMG2, PTMS, PTPN11, PTPN2, PTPN23, PTPN6, PTPN9, PTPRK, PTS, PTTG1IP, PUS10, PVALB, PWP2, RAC2, RAD50, RAD51B, RAD9B, RANBP6, RAPGEF6, RAPH1, RASAL1, RASGRF1, RASGRP1, RBM17, RBP5, RCAN3, RCL1, REL, REM1, RER1, RERE, REV1, RFC2, RFX8, RGL1, RGS1, RGS16, RGS18, RGS2, RHCE, RHD, RIC1, RIMBP3C, RIPK4, RITA1, RLN1, RLN2, RMI2, RNASEL, RNF146, RNF26, RNMT, RO60, RPH3A, RPL31, RPL4, RPL6, RPP25, RPS25, RRAGD, RRP1, RRP1B, RSL1D1, RSPH1, RSPH3, RSRP1, RTP3, RTP4, RTTN, RUNX3, SACM1L, SANBR, SBK1, SCAMP2, SCAMP5, SCAP, SCN2B, SCN4B, SCNN1A, SDC4, SDF2L1, SDHD, SDS, SDSL, SEH1L, SELENON, SEMA7A, SEMG1, SEPTIN8, SERAC1, SERBP1, SERPIND1, SESN3, SETD2, SFMBT2, SFTPD, SGIP1, SH2B3, SH3BP1, SHISA4, SHROOM1, SIK1, SIK2, SIN3A, SKI, SKIC8, SKOR1, SLC10A1, SLC12A5, SLC13A3, SLC16A8, SLC22A4, SLC22A5, SLC2A10, SLC35D1, SLC35D3, SLC35E2B, SLC35H1, SLC37A1, SLC37A4, SLC39A9, SLC45A1, SLC67A2, SLC6A20, SLC7A4, SLC8B1, SLPI, SLX9, SMAD3, SMAD6, SMC4, SMG7, SMIM43, SNAP29, SNAPC5, SNN, SNUPN, SNX21, SNX29, SNX33, SNX9, SOCS1, SOCS6, SOX10, SPATA25, SPATA6L, SPDYE12, SPIRE1, SPRED1, SPRY1, SPSB2, SRRM1, SRSF10, SRSF12, SRSF5, SSU72, STARD3NL, STAT1, STAT4, STK24, STK4, STMN1, STOML1, STT3B, STX1A, SUCO, SUMO3, SUSD5, SUSD6, SYF2, SYNJ2, SYS1, SYTL3, TAFA1, TAGAP, TAPBPL, TASOR2, TBC1D2B, TBC1D8, TCP1, TCTN1, TEDDM1, TFF3, THADA, THAP7, THBS1, THEMIS, TIMM17A, TIMM8B, TIMMDC1, TIPIN, TM2D1, TM9SF2, TM9SF4, TMED3, TMEM116, TMEM158, TMEM17, TMEM181, TMEM182, TMEM184B, TMEM191C, TMEM25, TMEM254, TMEM39A, TMEM50A, TMEM9, TMF1, TMIE, TMPPE, TMPRSS13, TMPRSS3, TMPRSS6, TNFAIP3, TNFRSF14, TNFRSF17, TNFRSF1A, TNFRSF9, TNFSF11, TNFSF4, TNIP3, TNNC2, TOP3B, TP53RK, TP53TG5, TPCN1, TPI1, TPRG1, TPX2, TRAFD1, TRAPPC10, TRAPPC4, TREH, TRIM59, TRIM73, TRIOBP, TRPC3, TRPM2, TSEN15, TSGA10, TSLIG3B, TSPEAR, TST, TTC34, TTLL9, TUBB6, TULP4, TVP23A, TXN2, TXNDC11, TXNDC9, U2AF1, UBA3, UBAC2, UBASH3A, UBE2C, UBE2E3, UBE2G2, UBE2J1, UBE2L3, UBE4A, UBL7, UBP1, UCHL5, UHRF2, ULK3, UMODL1, UPK2, UQCRQ, USP34, USP5, UTS2, VAMP1, VAMP3, VAMP4, VPREB1, VPS11, VPS29, VPS37D, VWA8, VWF, WASHC1, WDR12, WDR4, WFDC2, WFDC3, WLS, WTAP, XCR1, XKR7, XPO1, XPO6, YDJC, YPEL1, ZBTB21, ZBTB37, ZC3H7A, ZCCHC10, ZCCHC24, ZFP36L1, ZFP36L2, ZFYVE26, ZMIZ1, ZNF281, ZNF334, ZNF335, ZNF384, ZNF860, ZNG1A, ZSWIM1, ZSWIM3, ZWILCH
